Gene lists read by software from the paper's tables and supplementary files (Rummagene). Names were converted to human gene symbols, whatever the organism studied; row order is not kept.

Genes (9): FGF2, NOTCH1, GDF9, KITLG, WNT3A, NODAL, MMRN1, GDNF, BMP4
Column: bsr-37-bsr20170179.nxml--Molecule
Caption: 2−ΔΔ Ct relative quantitative method in Microsoft Excel. The primers used are listed in **Table 3**  Primers information for qRT-PCR in TGF-β pathwayBMP4BMPR1ABMPR1BBMPRIITGF-β2TGFβR1TGFβR2INHBAACVR1SMAD2SMAD3SMAD5SMAD7RBL1MYC

Genes (18): THBS1, ID4, TGFBR1, DCN, SMAD9, VWC2, PITX2, TGFBR2, AMH, NELL2, SMAD6, E2F5, EVC, SMAD3, SMAD1, TGFB2, FST, BMP7
Column: bsr-37-bsr20170179.nxml--Name

Genes (11): SMAD2, SMAD3, MYC, BMPR1B, SMAD7, BMP4, SMAD5, INHBA, RBL1, BMPR1A, ACVR1
Column: bsr-37-bsr20170179.nxml--Gene_name

Paper: PMC6434085
